Gene lists read by software from the paper's tables and supplementary files (Rummagene). Names were converted to human gene symbols, whatever the organism studied; row order is not kept.

Genes (12): ANXA10, ANXA7, ANXA11, ANXA6, ANXA8, ANXA5, ANXA1, ANXA2, ANXA13, ANXA9, ANXA4, ANXA3
Column: Table_2.xlsx-Sheet1-Unnamed_0; Table_1.xlsx-Sheet1-TABLE_S1_Transcription_expression_of_ANXA_family_members_between_MIBC_and_NMIBC_Oncomine
Caption: of the ANXA proteins in the two subtypes of bladder cancer (Figure 8 and **Supplementary Table 2**)  Click here for additional data file

Genes (255): TPM1, PLIN3, COL6A2, CLIC4, KIAA1755, LRRC8A, PKP3, SERPINB5, PDLIM1, TGFB3, ITPRID2, TMEM45A, TMPRSS2, SPOCD1, BHLHE41, FBXW4, PPP3CB, TRIM8, SGMS2, DDX50, TACSTD2, C1S, SAR1A, MAP7D1, HES2, GPR176, DEGS1, TAGLN, RGS20, AOX1, REEP3, CGN, XPNPEP1, CLCA4, CD109, TSPAN14, CALD1, CHUK, ANXA1, JAZF1, CD47, UGT1A1, KATNAL1, IFIT2, ITGB4, RNF103, MECOM, VSIR, UPK3A, VGLL1, ACTN1, CRYAB, MCMBP, TEAD4, BMAL2, S100P, MUC20, SMAD3, SLC39A11, CORO1C, TMPRSS4, VIM, VILL, CAV1, ADGRF1, AGR2, SFN, RAB31, CAV2, AEBP1, SLC39A8, KLHDC7A, MAGI1, CAPN2, TMEM125, HIC1, PRXL2A, PRRX1, ANXA2, KRT6C, LRRC42, CAPN5, ICAM1, ECD, SLC37A1, PPP1R21, CCDC6, EPS8L1, ADAMTSL4, PLN, LIPA, BMP2K, KRT6B, MEAK7, PLS3, MSN, GNB4, SIRPA, MOB3B, TTC39A, COL6A3, SOX9, SPINT2, GSDMC, ABRAXAS2, IFFO1, NEK6, NSG1, NPC1, MMD, CIB1, EMP1, CPA4, PRXL2C, CCSER2, LMCD1, GFPT2, AHNAK2, PALM3, KRT6A, ACTBL2, VPS26A, ANXA9, ANAPC16, PDXDC1, TRERF1, TARS1, ZEB2, PPP1R18, HSD17B2, PPP1R13L, ERP27, PARD6B, F3, TOB1, FAT2, ZNF28, CNRIP1, WNT7B, UNC93B1, GFPT1, DNAJB12, SERPINB2, KRT17, RALB, PLA2G10, SFRP2, EIF2AK3, PSAP, ST3GAL6, NNMT, KIFBP, ANXA8L1, ASCC1, SMIM5, PWWP2B, COL16A1, GPX2, GLIPR2, LPCAT4, TMC7, ROR2, C1R, POFUT4, PLAUR, RRAGC, ERBB2, CD44, SERPINB7, RBPMS, ITSN2, ANXA5, CD274, CLCA2, PRR15L, TFAP2A, DUSP7, EHD2, LAMB3, PDCD1LG2, TRIM31, BTBD16, GLIPR1, FBXO32, SSH3, BCO1, MCUB, SAMD8, DDX21, CCDC80, TNC, PTGS1, MT2A, RHPN2, HEPH, WNT7A, SGTB, GJB3, TNS4, RAB1A, SHH, WAPL, ANKRD27, GDPD3, AFTPH, SACK1A, TUBA4A, TRIM29, CD24, CBR4, TJP3, S100A10, MELTF, SCP2, AGFG2, GHITM, ARL4D, OSMR, TMEM214, PEX13, SLC16A5, GJB5, RUBCNL, MYLK, STK32B, BNC2, PLK2, ANGPTL1, CAVIN1, OPTN, TSPAN15, UPK2, IL1RAP, CLDN4, EMILIN1, TGFBI, WIPF1, LIPH, SLITRK6, SLC9A4, MSRB3, NRBF2, PRUNE2, GYPC, DSP, AP3M1, BICDL2, OLFML3, TMBIM1, PLCD3, ACOX1, TNFRSF12A, GPX8, GPC6, SLC30A2
Column: Table_2.xlsx-Sheet1-Unnamed_1
Caption: of the ANXA proteins in the two subtypes of bladder cancer (Figure 8 and **Supplementary Table 2**)  Click here for additional data file

Genes (11): ANXA13, ANXA4, ANXA6, ANXA2, ANXA7, ANXA11, ANXA5, ANXA9, ANXA3, ANXA1, ANXA10
Column: Table_4.xlsx-Sheet1-TABLE_S4_Quantitative_analysis_results_of_the_expression_of_ANXA_family_members; Table_5.xlsx-Sheet1-TABLE_S5_Quantitative_analysis_of_the_expression_of_ANXA_family_members
Caption: of ANXA8 were not found in HPA. The quantitative analysis results were shown in **Supplementary Tables 4**  Click here for additional data file

Paper: PMC8414640
